Source: Rummagene, which extracts columns of genes from supplementary tables. Genes are given as human symbols even where the study used another organism, and not in the table's order.

Genes (135): RPH3A PNPLA3 MIPOL1 CFAP73 AK7 JAG1 CNNM2 ANAPC4 HNF4A DNAJC12 INSR MYO9A CLDN10 PPARG RAB24 FBRSL1 SWT1 GCKR FAIM2 AAK1 SLC39A8 LOC102724877 KLB CPS1 ZHX3 KDM4B FRK ADGRV1 GMDS DYNC2H1 CASP9 FARP2 SUGP1 TM4SF4 INPP5A INS-IGF2 RAI14 PDILT CRB1 LOC124902693 NRG1 HNF1A ARHGEF26 FAM53B EHD1 GBA3 IGF1R SBF2 NTN4 QSOX2 ARHGAP17 NRG4 SPI1 GNAT2 ARL15 FSIP1 PKD2 INHBC DNAJC13 SPRYD4 SLC7A9 AKAP13 CUBN GNAS HLF PYGB PWWP3A NAALAD2 EPB41L3 TFDP2 BMPR2 USP34 A1CF SLC16A9 GSTA2 LOC124905962 DPF3 TMEM11 NPAS2 ZMIZ1 TRPM7 FAF1 RERG MECOM HNF4G SLC22A3 MLXIPL SIK2 TGIF1 PRKAG2 GLUD1 MOK CLDN8 SLC14A2 MPPED2 MYL10 HMGB1 ARMCX4 NFATC1 SLC20A2 FAT3 NCOA7 SIMC1 ZNF827 FTO SDF2 SLC2A9 GRB10 PIGU APOE NDUFAF6 PIP5K1B SOAT1 ZNF276 RBMS1 IP6K1 ADCY9 USP2 BCAS3 IGF2BP2 KLF15 RREB1 SFMBT1 LRP2 SHH NIN DUS2 ABCG2 DACH1 HSF5 SLC17A1 PDE1A SOX5 ANKRD28 ASXL2
Column: medi-104-e43448-s001.xls-sheet1_-1-Unnamed_7

Genes (2435): ZNF446 GAREM1 SLC5A1 CDC42SE1 NDUFAF6 MTOR PRRC2A COL3A1 PDZD4 OR6T1 ATXN2 GGT1 HMG20B UCN2 BAK1 SAC3D1 ABCC8 SPEM2 SLC5A8 CD40 MPC1 IDUA SIPA1 ZNF276 CLEC18A ARRDC5 MOCS2 WARS2 TYK2 OR8D4 MACROD1 PYGO2 BTD ANPEP FANCA OTUB1 PON3 JUND PHEX CHKB GOT2 PRDX2 REL GNAI3 ZNF827 PFDN4 FCHO2 TNFRSF11A SLC16A10 MAPT CXCL2 NAA38 CDKN3 HES1 CD244 CDC42BPA NFATC2 TOMM20 NRG4 LHPP HES7 RPA1 FRMD8 SLC29A2 SLC2A9 SPATA18 SHLD2 MTX1 VAX2 ADK SIAE COL2A1 SELP CCDC125 TP73 HACD3 CSF3 BBS4 PTRH2 ACP1 ECI2 TP53INP1 CYBA FIS1 TRIP10 CD36 USPL1 ADAMTS4 HCRTR2 CENPP ZMYM1 SLC11A1 HFM1 MMUT SLC12A1 NDUFB10 F2 KIAA0753 CENPH COMT PYGL SAA2 MAP3K7 CDH1 FBXO7 PCCB SIRT1 CARD8 LCAT PAFAH1B1 DCAF12L2 ASH1L SLC17A4 ASB16 MFRP CD9 TNFSF10 GOLPH3L CD248 PXDN WNK1 CFAP298 CASP8 BIRC5 IFNG APRT SYNRG MTNR1B TFRC COL4A3 CNKSR2 BRIX1 PGAM2 SERPINA6 LOC124900417 MYO9A KHDRBS1 LRRC15 KCNK17 MMRN1 AGK TCF4 HSP90B1 LPA NFAT5 CHD3 COL22A1 SFN ITGB3 MT-ND3 TRNP1 PDE1A PHKA2 DCDC1 SLC23A1 NDUFAF3 IGFBP1 LMTK2 PTGS2 TNFSF12-TNFSF13 TH HADHA FAM161B DPAGT1 NCKAP5L MC4R BRCA1 CCND2 XPO7 KRTCAP2 CSF1R LOC102724877 CRIM1 GABARAP ADTRP NR3C2 MUC1 MASP1 HK1 TRIM73 INS-IGF2 TRPC1 CELSR2 ANP32E WDR72 KATNAL1 MAP3K8 PKD2 CCDC122 HERC4 SESN2 TNNI3 PTGES FBXO22 ARL13B DSN1 INVS ZAP70 NPHP3 ID3 MAPKAPK5 LDHD AHSG USP2 NIPSNAP2 ABCB1 AGER MECOM MT-CO3 MINDY4 PGA4 CREB5 ETFDH VIPAS39 DYNLRB2 LOC124902694 TCN2 DHFR2 FLAD1 S100A8 MTRR POLR2A EPO ALB SYNGR2 MUS81 GP1BA HNRNPU CDSN PRKACA SLC17A2 ZRANB1 CALB1 DDHD2 KDM4B WNT7A TF DUS2 FIGNL2 CHUK CYS1 RUNX1 NCOA4 SLC12A2 APOB CYP24A1 BCR GAD1 AMIGO1 MLEC MYCN TK1 TENM2 SZRD1 APPL1 PLAU KHK NADK2 MLLT3 ZNF337 HMGB1 SREBF1 APOC2 PHYHIPL NT5E TCL1A SNX15 IFNA1 COL4A4 AQP1 TRPV4 TAGAP SYPL2 BCL7A LGALS1 CD19 BDKRB1 SPRR2F CEP57L1 NATD1 SMCHD1 ATP6V1G3 NPHP4 NDUFS8 HEATR6 BRMS1 NDUFB11 IDO1 IFITM3 ADAM17 MMP13 RERG FGL1 ARID4B TYR PAQR6 POMK NDUFAF4 PROK2 PNPLA3 HOXD3 FFAR2 KLHL25 CD55 NRIP1 PKLR GCK PSRC1 FRK E2F4 FBLIM1 PRPS2 FRAS1 ANKRD53 FZR1 AOC1 HYOU1 AQP2 LRRC73 SRD5A2 LIPC APOA4 CARMIL1 MYOF IL3 NPSR1 RBM14-RBM4 FAM110D SLC2A6 KIT GHR POLM THAP1 SFMBT1 DECR1 IL13 LIPE HTRA1 KIF3A SYN3 AKR1B1 PRPS1L1 GALNT3 UBE2L5 SIPA1L3 ADGRE5 EDC4 PRPS1 MYB CD5 IGFBP2 MS4A1 TNFRSF1B LPCAT3 NEURL4 RREB1 UFC1 TIGD3 BGLAP HCK H3C10 STC1 MOCS1 ACE2 RYR1 EPB41L3 MDM2 FZD9 BST1 TREM1 C1QTNF5 ZNF169 HLA-DQB1 GRHPR VSTM4 SETBP1 FOSL1 GJB1 UBE2J1 FLNA TGFB2 HMGA2 GOLGA6D FGFR2 EHHADH LTA BICD2 CCT3 RTN4IP1 ENTPD5 PRDM1 IL18R1 SNCG RAG1 ZNF185 CEP290 INSR TOX3 PTPN22 SOX15 ZNHIT3 ESM1 MMP8 SLC22A2 EPHB4 CCDC18 CDKN2A H3C11 HP MT-ND6 MAPK10 PRKCD GNB3 MMD PPARGC1A MRPL21 GBP1 SYK RGS2 AHCY CTSG TNFRSF10A ALDH16A1 PLEKHH1 CIRBP PAX8 RBMS1 SOX5 PRKCE COQ5 HFE DIP2C APOA1 PKD1 TEKTIP1 SAA4 CTLA4 CYCS TYMP PLAAT3 LDLR ANAPC4 NLRX1 RHOA CRTAM LYRM2 ABHD12 GPI SOCS2 S100A4 CLTC ANKH CKM IPPK GLIS3 EMD PSMD9 PSPN CMIP SELENOP KRT18 H1-6 PPARA PLPP5 S100A6 GDA NDE1 PHKG2 OSTCP2 APOH NDUFV2 TCF21 FLT3 FXYD2 MARCHF8 GPR61 SLC5A2 TTC23L ACVR1 TRIB1 ZMIZ1 MAP3K11 SIK2 A2M OLR1 LYN MIF PLEKHA6 IL1RN HMOX1 PTGR2 FABP3 UQCC2 UBTF TLR4 TGFB1 HLA-DQB2 SLC25A25 BAMBI HAS1 SEC61B TTR RB1 EEF1AKMT2 NTN4 PPM1A TNFSF12 NUTM2D CDC42BPG DCLRE1C GLRX LMTK1 ITIH3 ANKRD50 NR5A2 TIMP4 SOWAHB RMND1 FGA RRM2B PRDX1 UBA5 TARBP1 MMP1 IRS1 ZNF816 DPYD MRPS30 CXCR4 INTS7 H3C1 HDC KCNA5 MYEOV LOC124902693 TRPM2 IL2RG PDX1 NSD3 KDM6B MAJIN AIF1 TMEM222 COL14A1 GRB14 SLC26A1 ZBTB4 EPHA2 CD4 SLC6A4 ELN PKD2L1 PDE6H HSPA4 FAM53B C3 NDUFAF2 IFT52 IRAK4 CACNA1S ABCC2 UNCX TMEM236 SELE PPP2R5B CTSK ENSA CA2 MMP10 PSMD3 KIAA0319 TOMM40 CTNNB1 DRAP1 PDZRN4 KCNE1 G6PC3 ALDH1L1 PRELID1 EIF5A2 NQO1 MT-ND5 ALOX5 BTN3A2 GLIS1 ITPK1 NEK9 INSRR NSMCE4A MPO SRSF6 HMGCL JAM3 PRMT7 ABCD1 SLC34A3 GNAQ TSPAN17 HIBADH RAPSN GPR78 OPN4 PCNX3 REV3L EXOC3L2 ETV6 TMPRSS2 GSTM3 VEGFA ADRA2B WBP1L ADCY10 TNIP1 C5 CXCL16 PTGS1 APOA5 CPB2 CYP2A6 ATP9B MYH7 COPA MRPS6 PRDM8 ANKRD33 RBM14 INS CD160 IL12B USP11 S100A12 STAT4 SPEM1 TRAF1 LRP5 PHKB CCL2 GYG2 SRRT DHX40 BLTP2 TTF2 SIRT2 ZFPL1 AQP11 MRAP SLX4IP ANK1 SLC22A12 SKA2 INSL6 MAD2L1BP ZNF346 LY86 POSTN APOL1 CDH10 MMP9 LIMA1 ENPP1 TRAPPC1 BCAS1 HLA-DPB1 ADAM28 SLC24A1 SENP3 GPS2 TLR2 LRRK2 YIPF3 TULP3 NLGN4X SHBG NAMPT STX8 SLC22A25 NR3C1 IL37 LOC124901227 MPZL3 MED24 AP5B1 WWTR1 LRP2 STAT5A COL26A1 CAMSAP3 FAM20A GSR NDUFS4 NBPF20 SORT1 B2M CLEC12A ABHD6 HBB CDKN1A HBA2 CCL18 MC3R SHROOM3 LOC128092250 TNF TNFRSF8 USP46 TMEM95 ARL15 LRP1 ALG9 NUTM2A TSC1 CCR2 HBG1 DAB2 TGFBR3 NBPF19 CD163 GRB10 CCNQ CSF2 PRPSAP2 CREBZF KCNK5 CNTN5 TMEM35B TRPM7 MAPK14 CDT1 LOC124904930 APOC4 CXCL8 KTN1 UBE2Q2 SH3BP5 CDK13 PRTFDC1 COMP PSEN1 SAFB2 HTR2A C12orf43 ACE STAT3 FLT4 TSC2 LAP3 HSPA5 CPOX TNFRSF13B RHEB CCDC88B ANKS6 FNBP1L MYH11 KLHDC7B RAG2 ZNF724 SLC19A2 C21orf140 TRIP6 VHL OVOL1 RPL13A SCT BCS1L EPB41L2 PPARG NOD2 TOP6BL APOC1 FABP12 EIF4A1 ITM2B TNC SERPINC1 HPN NTS VWF CCL4 GYG1 CTSS HECTD4 CCL3 ANKRD55 AIRE RAB11FIP2 CCHCR1 MMP7 ASAH2 ASXL1 SUOX HSPA8 TMC6 ASAH2B HSPD1 NEU1 BTNL2 PARVB GREM2 CDKN1C PSTPIP1 TAMALIN TMEM11 PSG2 SAA1 RTN4RL1 LOC124903061 MXD3 STX19 PFKL ERBB4 KMT2A ATP7B NSG2 FCRL5 CNDP1 TXNIP ALG6 ESR1 AGAP4 CLEC4F CLEC5A MAP4K2 NDUFV1 ADA PDGFRB KCNF1 GLA NSD1 LTBP3 MDN1 IRX3 LOC102723407 MMP19 NDUFA11 CAD ZNF365 REEP3 DZIP1L MARVELD2 COG6 BIRC6 STK32B SLC12A7 IL7 BIRC3 HGF CKMT1B GBA1 CGA PFKP KCNJ11 CEBPZ CETP CFH RRAGD WDR1 SPRY1 GUCY2D FAU RAI14 QRICH2 DDX28 SLC5A3 LTF GAA PCSK9 MTMR11 MAFB POLR2J COX11 RSRC2 FIBP PCSK1 XAB2 FTL RBFA HLA-DQA2 SPI1 CLTRN PVALEF ATP6V1B1 CLCN5 HDAC7 ADCY6 MAP3K1 NDUFA1 SENP2 SACK1B RPH3A ARRDC3 CD24 HNF4A DAZAP1 CKMT2 BAZ1B FLRT1 KNG1 SOX11 ALDOB SCD NTRK1 USP49 ITGAM RFX6 OPRM1 PTBP2 IL17A TNK1 XIAP CSF3R MICA CHORDC1 PDC PLA2G4A GCN1 CD164 MMP27 BRCC3 HNF4G TRIM58 REG4 KHDC4 NFE2L2 CAT SYVN1 CNIH2 FCGR2B SCYL1 SPDYC FTH1 PTPN6 ENG ABCB7 CLEC16A MCFD2 MB CANT1 CD14 YY1 DOCK8 CA4 SGK1 DNAJB11 SERPINE2 ZCCHC8 SRSF12 MAP3K4 FGF11 CENPT FASLG CXCL10 RETN MEN1 SKI AKR1A1 IL18 GPX3 PTK2 GAPDH MFSD12 ADIRF KCNJ5 TG TTBK1 AS3MT DROSHA F3 LIN7C BDNF TCEAL4 SERPINA12 HMGCS2 POLR1C WNT9B TNFRSF11B AVPR2 GAMT TPO ENPP2 NOX1 EPHA3 FOLR2 PLD1 CS GORASP2 HAVCR1 DYNC2H1 PHB1 ORC4 B3GALT9 PYGB RPRD2 HLA-B DICER1 GATA3 ABCG2 DCST1 TERF2 OXT JUN SLC5A6 LMAN2 HACL1 TMEM126B GPR108 MED20 TERT SLC35G6 TRIM46 HRH2 WRAP53 RAB29 DNM2 ESRRG TCF7L2 ARHGEF19 IQCB1 CCL11 LRFN4 KHSRP ACVR2A MMP16 JAK1 KDF1 CASP8AP2 DDX39B COMMD2 PSMB9 SPTA1 PPM1K NISCH LOC124900867 KBTBD8 EEIG1 COA8 TET2 LPO ZNRD2 APOE PGA3 TP53 NR1H3 CHRNB1 DNAJC13 RNF115 THRB PRDX5 YPEL2 C6orf52 ADSL CD3E REN MGME1 PODXL PDCD1 SGMS1 NOLC1 CCDC68 HSPG2 PDE4A GBP5 SLC22A24 GPN2 CFTR PMM2 PCCA ZDHHC5 NSUN3 RAF1 BICC1 RARRES2 CASP9 NLGN2 LUC7L G6PD DUS3L ANO6 IL23A NDUFS2 ESRRA PAK1IP1 ADAMTS5 PGC PRKACB NPPB NFATC3 PMS2 CKB ATF1 BMP6 MINDY1 CUX2 PELI3 BOD1 ELAVL1 PAX2 RBM38 NDUFB3 TAOK1 MYC RELN THEM4 PROS1 BRAF ADGRL2 TNIK S1PR4 CLDN16 ADAM15 NT5C CYTL1 SERPINF2 BCAS3 ITGA4 TMEM225 PTH FCRL3 AFMID AFG2B POLRMT THBS1 FASN KLF11 EIF5A PTPRC CLDN8 AK3 SLC10A3 FAM25A LOC124901580 APLN IL2RB DPP8 REG1A GDF5 CAPN11 ADRB2 ADAM30 LOC124904333 OFD1 DARS2 SST VPS33B BRAP AGL NPEPL1 ABCA1 ZDHHC18 UIMC1 AMPD3 DOCK7 SOS2 SOAT1 ATM RAB1B PADI4 HBA1 APOC3 MMP14 NUDC BMPR2 EAF1 ADD1 MBD2 RASGRP2 GPHA2 CXCR5 AGXT MAP2K7 AFP TMEM174 TINAG IL1RAP POMC VMP1 MT-CO1 MMP15 S100A9 ALOX5AP KDM4C MPPED2 MT-ND1 PRKG1 DRC4 PNLIP STT3B G6PC1 GBA3 SMG8 CP KCNT1 KLF15 GON4L MRC1 BCL6 POU5F1 PLEKHA8 FSTL1 C4A ENO2 INPP5A SLC7A9 IPMK CLU HSD3B1 UMPS CCL27 PPA2 MARK4 FOXO1 SAT2 KCNG2 NDC1 CERS4 RPS6KA4 PAH APP THBS3 CALCA CNKSR3 YJU2 DNPH1 ATP2A2 SLC26A6 IGF1R UBL3 METTL4 SELL PTGDS FAAP20 NPAS2 PRL PDK2 SF3B2 SESTD1 GPATCH2 EFNA3 EN1 USP34 GMDS CISD1 IL6 PTPN11 MYD88 MAP3K6 CALR PAPPA NLRP1 GRIK2 IL32 PEX19 ELANE SLC30A5 PARP11 SLCO1B1 TRADD RNF26 PLAUR MYL10 PIGA NUBPL CPN2 KLB NANP PTGIS BMP4 NDUFAF5 PIK3C2A RSPO3 PTK2B UBE2Q1 ETFA RGS20 LMAN1 CD79A CD177 MAPK1 CLCNKA PLAAT5 YIF1A GNAS EI24 CALM1 TPH1 PSEN2 NAALADL1 GSDMA TRPT1 LRRC8C ABCC10 ASAP2 BATF2 ZNF593 ANGPT2 DDX1 NRG1 ADORA2A ARL6IP5 SLC4A8 MEFV SLC22A17 DNAJC16 KCNA1 CRB1 INHBB VPS45 CXCR3 MTHFR NT5C3A ERAP2 PTEN CLNK AMPD2 TBX21 IL6R EPG5 RBM4B MEP1B CCDC85B CASTOR1 CDKAL1 PLAAT1 CYP3A4 PHF2 SLC16A12 IFNB1 NPHS2 FAF2 CYP2D6 PACS1 TSHR SAFB FAS TPMT PRPF3 NYAP2 ARID1B SULT1A3 CHD2 HTR1A GC HOXD11 ADAMTS12 RAD17 ATP1B2 SHC1 RAC1 STIMATE SPIN1 CTSW BRD1 HCFC1 HIC2 PIK3CG SBF2 SLC2A1 NAA25 EPOR P2RX4 SNCA PAX5 HOGA1 NDUFA6 PYCARD CDC42EP2 CLEC10A CHMP5 ZDHHC19 IL1B SCO2 HNRNPA1L3 PKDREJ NFKBIL1 TRPM6 SETD1B TLR9 PHKG1 IL2RA OASL TFAP2A TMEM171 SMIM44 TNP1 FSIP1 LCN1 TXN PCNA DLK2 SERPINA1 OR4D5 SLC39A8 GCNT2 CHAF1B FGB KCNJ2 COX5A UNC5CL COBLL1 IGF2 SMU1 P2RY6 IL12A EGFR LSM4 HBS1L ADGRE1 SMIM38 PNPO CSF1 GYS2 PTPRS WFS1 CACNA1A RNASE3 VDAC3 HLA-G EVI5L MT-ND2 AAAS IGFL4 BMP2 EPB42 ZNF697 KCNK7 C1QTNF9B MCL1 USP36 SPATA31C2 BCDIN3D ADCYAP1R1 FGF4 POM121C AMBP CTCF ZNF518B SMYD2 PLAAT4 SOD2 STAT1 TM7SF2 ALG8 RSPH9 GFRAL H3C7 SPP1 KLHL5 LOC124901231 FOXP3 IGF1 HOXD1 IL40 PLAAT2 DENND1C IL10 MLXIPL CCT6B CSN1S1 LPP MMRN2 LPXN RANBP3 PPP1CA SPINK4 GLUD1 TMEM67 AHSP CXCL5 CILP CXCL12 MPZL2 STXBP2 B3GALNT2 PON1 SLC3A1 ALPI PRKAG1 MOK XPO6 ACAD10 NELFCD SMIM34 BCAT1 PSORS1C1 HDAC6 IL6ST FAM13C NPHS1 IGFBP3 SELENOO CASQ1 CD38 TNRC18 ARL2 MARCO CD44 MSMB GPRIN1 KLF2 TTC27 NAIF1 SLC9A1 SLC20A2 GPHRA FMNL3 SLC4A2 TRAFD1 CFLAR RPGRIP1L AQP3 ADRB3 PIP5K1B EDNRA CNTROB MAF KLC2 CDKN2B ZPR1 CD68 AXDND1 HOXD8 SLC17A3 SARS2 DPM3 FBRSL1 CD320 WWP2 SRC TAGLN BMI1 DPEP3 CLDN7 XBP1 DRD5 PKD1L1 PRPSAP1 GLP1R CPEB4 SMAD3 MLIP PLIN3 CEACAM5 HIPK2 EHBP1L1 ENTREP1 SMIM21 SCARB1 STATH LMOD3 SPATS2 PLAA KIAA1328 JAG1 HBG2 UFL1 TGIF1 SIRT6 PKIG DCK SMIM19 TTPA TRAF3IP2 TMEM256 INTS14 MAPK8 FMN1 AOC3 H6PD RAB24 CPT1A TIMP1 SLC25A35 CR2 UBASH3B ALLC CNP HMX1 GCH1 DUSP9 STRN SLC2A2 POU3F4 MYL2 NAV1 B3GNT4 CNTN4 TIMMDC1 HLA-DRB1 RCL1 UPB1 SLC25A26 CYP27B1 ACAT1 CLCNKB SYTL2 DOK2 URAD EIF2AK2 SLC14A2 NRXN2 GLRA1 TOR3A SLC25A45 TRPV5 PAAF1 SLC22A11 TRPV1 SOCS3 TCIRG1 GPHN KCNS3 RDH14 IFT140 PLCG2 NCAPH2 ARHGAP26 SLC9A2 AAK1 EMC4 AKT1 PGR CDK7 RFT1 EIF2S1 PNP KITLG DNAH8 TBX2 TMEM102 PABIR1 POLI GLMP PFAS PRKG2 POLR3C GHRL UTS2 TNFSF11 F5 NPTX1 TRPC3 SLC41A1 TMEM79 FITM2 CTSB AK6 MKS1 NR1I2 TIGAR DCBLD2 ATXN7L3 TANC1 SCGB3A1 LGALS9 PPP6R3 COL11A1 FABP2 NFKB1 SLC5A12 NME2 AVP SLC22A13 ZNF410 SSTR3 CNNM2 MMP2 SOD1 NONO PCSK7 ARHGEF18 CLDN14 ARID1A LOC128966704 LOC124905976 PIP5KL1 NFKBIA RPL26 IGF2BP2 FIGNL1 PDILT KLK3 MMP12 FOXK1 PPIF BCL2L2-PABPN1 LRP6 SLC5A9 CCND3 NR4A1 DYDC1 INHBE MT-ND4 BYSL ABO PRRC2B CCND1 GTF2F1 IGDCC4 TSGA10IP DMRTB1 FAM234A HEATR5B ALK FAT3 PDZK1 TRMT112 STEAP4 TXNDC8 CCR1 RBL2 TOR1A RELA KEAP1 RTL4 GH1 MYO18B GATM ENO3 AMPD1 SLCO1A2 TTC21B PLAT RAB27B TIMM23 A1CF P2RX7 LAMTOR1 METTL6 IL15 PIAS4 RBSN L3MBTL1 SLC6A8 BCL2L11 LGALS3 HOXD4 ANO2 CAPN1 FAP PAX4 NAIP TNNT2 MPP1 PRG4 RPS15 CTC1 SLC35E3 USP22 BAG1 ADAMTS7 OXSR1 TBCE ILDR1 WWC1 ZHX3 PDLIM7 CTHRC1 TSACC CYB5B FBN2 SEC61A1 ADPGK MUC16 DGKD ZMYM6 TBL2 HGD PGF BRD4 RPS6KB1 CXCL9 LEP VPS51 NHEJ1 TMEM63B B4GALT1 SLC9A3 ARHGAP17 MNDA SLC13A2 BAX HLA-DRB5 LHX1 TFAP2B GPLD1 C4BPB SCGN TNS1 CIITA PHGDH ACOX1 ADM CDK1 RNASEK DDC UBAP2L BRCA2 COG2 ALPP GCKR RGS11 LOC124902886 TMEM235 AKAP13 CATSPERH ITPR1 PPM1D KSR2 GAST CYP1A1 CYP11A1 PIGV CPT2 FGF21 SFXN2 IL1A COL18A1 NDUFS7 SLC37A1 HIF1A MRPL11 CCDC89 NUP107 ACSM2B SLC10A2 FBXL4 HNF1A THBD CBS STXBP4 SLC60A2 ALDH2 MICB DCDC2 IL4I1 IL1RAPL2 C11orf65 TMBIM6 INHBC LYSMD3 PLAC1 CFL1 ITGB2 IFNA2 CAPN10 HAMP DHRS7B DBH GUSB MPL MSTO1 CDK4 SMG5 CUBN TYMS SYNPR GSTT1 NOTCH2 MAOA NDUFB9 GGNBP2 SLC22A8 KMT2D ATP6V0A4 OSM DACH1 VGLL2 EXOC5 IFI27 RELB KNTC1 CABIN1 GSTP1 TRMT5 PKD1L3 USP25 GDF11 IL2 OR6M1 ITGA2 MYBL1 KLF10 OLAH KCNQ1 CPS1 ANKRD28 DCN RCAN1 VCAM1 MCAM GNAT2 DPF2 LMBR1L BIRC2 HMGCR NME1 CEP85 TAT SARS1 TPP2 SPG21 CYP17A1 PLA2G7 BCL2 NDUFS3 UMOD FAT4 ORAI1 LOC124903404 MMP11 CYP2E1 SLC48A1 TMC8 LMNA ADNP CA8 KCTD11 ACADS TRPC4 PC GTF2H2C SLC22A3 ADRA2A NR5A1 SLC37A3 STX16 NPHP1 TBXT AICDA AMD1 SYT1 ERBB3 WASHC2C RANBP10 TDRD5 ABCC4 DMBX1 XPNPEP2 PARP1 FERRY3 G6PC2 CST3 ZNF816-ZNF321P C12orf76 SLC67A1 MIPOL1 SNX12 CCNA2 BTLA SLC12A3 PER1 PLA2G15 TIGD4 ST3GAL4 CASP3 DNASE1L2 SPEN FOS PANX1 KYNU CD27 CD40LG LCK LACC1 RIPK1 LCN2 OTUD7B NDUFS1 SLC22A6 ANXA5 XDH OXA1L C17orf78 SAMM50 SELENON IFT20 UHRF1 RNASEH2C ETV5 PRKCSH SH2D1A TMEM187 LOC124900868 BACC1 MAOB PSORS1C2 HTN3 MT1A VPS9D1 NDUFAF1 PCSK2 FGF19 EFEMP2 NAGLU NR4A2 CTNS FYN PYGM ABRAXAS2 PRKACG QSOX2 C4orf51 INPP5D CASP1 NT5C2 SLC27A5 TSC22D2 FTO CYP2C8 TMEM266 KL XPC PRKD1 PLPBP FBP1 IL22RA1 ID2 PRPF40B MCOLN1 IRF5 SETDB2 RAP1GDS1 HLA-C ZNF584 LARP4B FAH LOC124902802 CYP11B2 INTU SLC4A4 SH2B3 EIF2B5 DYDC2 ALPK1 ITIH4 HERPUD1 MED4 IFT172 NOL8 HLA-E HLF TLR5 OIT3 ETHE1 KCNAB3 BSND MT-CO2 ADH1B CCR6 SNX32 SLC4A1 FN1 LPL SPTB C11orf68 DDX52 MMP3 KDM2B PLEKHO1 VPS37D GNA15 PPIG GCGR PRNP BCHE PGPEP1L THPO SF1 TNFRSF1A HTN1 HORMAD1 IRF2BP2 IL10RA CCK CST9L ADGRL3 SRF BANF2 ANKRD6 RPS11 SLC14A1 TRIM65 ANXA1 PDGFRA NME7 VHLL PKD2L2 PFKM CFP F7 CRP ALPL CITED2 CDH2 FOXC1 ANAPC5 TACR1 PTF1A CEMIP ATP2B3 TNRC6C EDNRB ARHGEF26 SLC15A2 OCRL UFM1 MAPK6 ALAD LEPR CYP2C9 ADIPOQ NOX4 IL4 HOXD9 SLC68A1 SEMA5A ZNF318 MCTP2 ALMS1 SH2D3A SLC23A2 R3HDM2 SIMC1 DDRGK1 SLC2A5 NPPA ACP5 PSPH PGA5 ARG1 DENND4A HNF1B BANK1 PTPDC1 ANGPTL3 CDK5RAP3 CLK2 AK7 SGCE DZIP1 TFAM SLPI COMMD4 EIF2B2 EDN1 DUSP1 SLC17A5 NDUFS6 MMP25 NEK8 GGPS1 RPL22L1 SLC22A10 ZKSCAN5 NAT2 SH2B1 AGMAT FGFR1 SERPINH1 CRIP3 CDK2 EMX2 ALKAL2 ATG2A IQCN NHERF2 ZNHIT2 GPATCH3 BCL2L1 ADCY9 CCRL2 NLRP3 WWOX ABCG4 H3C8 GPATCH8 HLA-DQA1 ARMCX3 NBPF10 APPBP2 GPSM2 RPE TEC TNFSF13B AIM2 SMARCD1 B4GAT1 SLC28A2 STIMATE-MUSTN1 EIF1AD SLC6A3 CST6 IFT88 NFATC1 SLC17A1 UCP2 ARNT HPRT1 LRIG1 RBM4 GSTM1 DONSON TFDP2 PRKAG2 RBP4 PIGN RGS14 RCN3 NHERF1 PEMT KCNJ1 FCER2 FABP4 SLC25A20 NIPSNAP3B PNMA1 GGT7 EFCAB13 POLA2 NALCN PIK3CA SPPL3 SHF PANK2 DEFB1 PCBD1 IL17RA FOXRED1 DDI2 ARMCX6 PIN4 MPDU1 NGF FEZ2 GBE1 FAF1 THAP11 IFT81 ACVRL1 GCG TKT IL1R1 RPS6KA1 CDK10 ITGAV SWT1 IMPDH2 DGUOK TIMP3 ITGAL FARP2 PTX3 PF4 STAT5B HMGN2 PLSCR3 DCST2 ANGPTL4 JAK3 BLK COQ9 TNFAIP6 AHDC1 SLC37A4 CHKA SETD2 SERPINE1 FETUB ATIC MUSTN1 CACNA2D3 PLPP7 TRPC6 NOS2 SIGLEC1 DPEP1 COL4A5 PKNOX2 CLDN19 THY1 HAO1 GAL AR SART1 SLC22A7 DRC5 GPT TTPAL NEK3 AMY1A SURF1 GANAB ABL1 RPLP0 PHKA1 ADAM33 MMP17 VDR C1orf54 MPI PPAT MME TMPRSS6 BAIAP2 RTL5 GALNT6 AGTR1 ALDH3B1 ODR4 SSR2 FGF5 ETFB EGF TMEM18 MAT1A HSD11B2 CD59 CEL BBS1 SLC25A34 HPD NLRC4 NAALAD2 RNFT1 GNRH1 HBP1 CTDP1 ESR2 SLC22A4 NAGS TPCN2 DVL2 FBN1 PARD6G GLI2 FBLN2 NOD1 HSF5 ZDHHC24 NEK7 DBNDD1 SUGP1 PPP1CC ABCA6 AKT1S1 NOS3 SNX1 CNR1 TTLL1 DRD1 SLC34A1 ACAN NCOA7 PKNOX1 RHPN1 ADNP2 RPTOR CYP2C19 ATP6AP2 ECM2 RAP1B ICAM1 KIF12 TUBD1 IL11 DOHH SEC63 THEM5 FHL3 SLC10A1 DNTT TNFRSF10B DPF3 EZH2 AZGP1 AOX1 ATP5PO NEUROD6 FBXL8 ACTN3 CXCL13 ACVR1B FLT1 ZMYM3 NEUROD1 MLXIP GYS1 JAK2 SOD3 C1GALT1C1 CYP1A2 ADGRV1 PKHD1 BDKRB2 FCGRT CLDN10 NDUFAF8 FAM186B MOCOS ASXL2 S100B GDF15 MYH9 SERPINF1 NINL SMIM11 CDK6 KDR CEP55 IPO11 AGT UBE2L3 KAT5 FGF23 CD46 MICALL2 CHRD DNAH3 ALG5 ATG101 DAO FAIM2 LRRC43 ZNF557 MOCS3 BANF1 LRRC8D ATF2 ANO3 TM4SF4 MACIR SLC16A9 LOC124905962 OR4D2 ACAP1
Column: medi-104-e43448-s001.xls-GeneCards-Serum_uric_acid_level-GeneCards-Serum_uric_acid_level

Paper: PMC12282758
